Paper: PMC6697940
Source: Rummagene, which extracts columns of genes from supplementary tables. Genes are given as human symbols even where the study used another organism, and not in the table's order.

Column: 13046_2019_1370_MOESM1_ESM.xlsx-Sheet1-Unnamed_0
Caption: involved in our study were downloaded from MSigDB (molecular signatures database, https://www.broadinstitute.org/gsea/msigdb/, Additional file **1**)  Table S1. The annotated gene sets involved in this study. (XLSX 31 kb)
Genes (215): DAB2, CASP4, MS4A4A, SFT2D2, LRRFIP1, MFSD1, CDCP1, SERPINA1, C5AR1, RAB32, ENG, ITGB2, ARPC1B, YAP1, CAST, ASL, SIGLEC7, TCIRG1, ITGA5, IQGAP1, SCPEP1, ITGA4, TMBIM1, PTPRC, ACP3, LGALS3, SH2B3, LAMB1, HK3, MYOF, MGAT1, RAC2, GCNT1, COL8A2, NR4A3, ANXA2, TIMP1, LAPTM5, PLAUR, TNFAIP8, PROCR, ANXA1, COPZ2, PDPN, ELF4, TRPM2, NPC2, TLR2, NCF2, DCBLD2, HEXA, EFEMP2, SLC11A1, RUNX2, CPQ, LY96, CLEC2B, MVP, BDKRB2, CD2AP, SLAMF8, MRC2, RELB, NRP1, LCP2, ANXA4, PTPN22, FHL2, MAFB, MGST2, TNFRSF1A, TNFAIP3, DSE, SAT1, RBKS, MAPK13, WIPF1, SYPL1, SWAP70, LILRB2, PIGP, SLC16A3, S100A13, HFE, IL4R, COLGALT1, PLBD1, ITGAM, CASP1, IFI30, FPR3, ALDH3B1, LHFPL2, AMPD3, TYMP, TES, STAB1, ACSL1, SIGLEC9, ARHGAP29, CTSB, CAVIN1, THBD, DSC2, PLAU, MAN2B1, VAMP5, SYNGR2, PTPN6, NCF4, GNA15, TGFBI, UCP2, SHC1, FMNL1, CYBRD1, FCGR2A, PTGER4, FOLR2, PLK3, DRAM1, CYTH4, CD4, CSTA, KYNU, SLC10A3, ZNF217, EMP3, LAIR1, LOX, CEBPB, CLCF1, COL5A1, S100A11, RABGAP1L, FES, THBS1, TGOLN2, FHOD1, MYO1F, PLA2G15, TGFBR2, TRADD, RBM47, CNN2, LTBP2, UAP1, TRIM38, CHI3L1, CASP5, CTSC, EHD2, SERPINE1, IL15RA, SEC24D, COL1A2, STAT6, BNC2, COL1A1, CASP8, POLD4, SRPX2, FXYD5, CLIC1, HEXB, ARSJ, VDR, THEMIS2, RAB11FIP1, NOD2, SP100, C1orf54, LCP1, IL1R1, RAB27A, ALOX5, DOK3, CTSZ, STXBP2, PHF11, LILRB3, CCR5, MAN2A1, CYTIP, CD14, TNFRSF1B, GRN, PLS3, FURIN, IGFBP6, TRIM22, FCGR2B, BATF, MSR1, LGALS1, FNDC3B, MAN1A1, ST14, BLVRB, TNFRSF11A, RRAS, PYGL, RBMS1, S100A4, SQOR, MCUB, LTBP1, TLR4, ICAM3, P4HA2, LY75, WWTR1, RHOG, MYH9, ADAM12

Column: 13046_2019_1370_MOESM1_ESM.xlsx-Sheet1-Unnamed_1
Genes (175): MAPT, GRIA2, SOX10, DGKI, ZEB2, MARCKSL1, OLIG2, SEZ6L, ZNF510, RALGPS2, RNFT2, LRRTM4, KIF21B, ZFP69B, CDKN1B, CSNK1E, PPM1E, NRXN2, DCAF7, GSTA4, PELI1, GPM6A, VEZF1, BCOR, CSPG5, FAM110B, CA10, TTYH1, SOX2, TAF5, PAFAH1B3, CLASP2, CDC25A, GADD45G, BEX1, MLLT11, NOL4, EPHB1, ABAT, ATP1A3, SLC1A1, JPT1, ZNF184, VAX2, FLRT1, DNM3, FHOD3, TMSB15A, CDC7, GRID2, INAVA, NCALD, NRXN1, PPM1D, PFN2, GABRA3, ASCL1, BCL7A, PHLPP1, NLGN3, ARHGAP33, FGF9, ZNF248, ZC4H2, RAP2A, MVB12B, GSK3B, CRB1, PLAAT1, ADGRB3, STMN4, PCDH11Y, PCDH11X, MAP2, SEC61A2, ARHGEF9, RALGPS1, EPB41, KDM1A, TTC3, YPEL1, C1QL1, E2F3, ATAD5, DBN1, SATB1, SOX11, RUFY3, KLRC3, TOX3, DLL3, CELF3, DPP6, TOPBP1, MPPED2, AMOTL2, TSPAN3, SPTBN2, RAD21, LRP6, SOX4, MCM10, SCN3A, IL1RAPL1, MYB, GPR17, PLCB4, FERMT1, DPF1, NKAIN1, LPAR4, MATR3, SORCS3, ZNF711, MMP16, KLRK1, CBX1, TMEM35A, CDK5R1, KLRC4, TMEFF1, FXYD6, STMN1, CKB, ZNF821, WASF1, PDE10A, ACTR1A, REEP1, MARCKS, CLGN, JADE3, DPYSL4, ALCAM, CXXC4, NKX2-2, HMGB3, MMP15, DCX, CRMP1, ZNF286A, ADGRL3, SLCO5A1, SCG3, ZNF804A, MYT1, GNG4, FBXO21, SRGAP3, RAB33A, ERBB3, PURG, KAT7, CHD7, CILK1, CASK, CNTN1, NR0B1, MAST1, ATAT1, MYO10, HDAC2, CAMSAP2, MTSS1, HOXD3, NCAM1, PAK5, RBPJ, TOP2B, BCAN, P2RX7, PAK3, DUSP26, PODXL2, TMCC1

Column: 13046_2019_1370_MOESM1_ESM.xlsx-Sheet1-Unnamed_2
Genes (200): COL5A1, VCAN, TNFRSF11B, COL1A1, VCAM1, IGFBP4, EFEMP2, MGP, SERPINE2, CTHRC1, IL6, LOXL1, CD44, COL8A2, CCN1, TNC, POSTN, IGFBP3, TGFBI, MXRA5, TIMP3, BDNF, MMP2, ITGB5, LRRC15, SPP1, PLOD2, CAP2, FBLN2, SLIT2, COMP, PDGFRB, COL12A1, IL15, TPM2, HTRA1, ECM2, COL4A2, MSX1, PLAUR, MMP14, PVR, COL7A1, PRRX1, GADD45A, NOTCH2, LUM, CXCL6, GPC1, TGFB1, APLP1, NID2, SNAI2, TNFRSF12A, TAGLN, FSTL1, MMP3, COL3A1, COL6A2, MCM7, CD59, FBLN5, LAMA2, SCG2, LAMC2, ANPEP, GADD45B, BASP1, GLIPR1, CRLF1, ITGA2, EMP3, PMEPA1, COL11A1, TIMP1, QSOX1, MMP1, SDC4, CDH11, WIPF1, COL1A2, DAB2, SGCB, IL32, PMP22, MYL9, CXCL8, FUCA1, COL5A3, BMP1, LRP1, TPM4, SERPINH1, DST, MFAP5, TPM1, SPARC, DCN, MATN2, TFPI2, COLGALT1, BGN, ITGAV, FBLN1, LOXL2, NTM, THBS2, VIM, FBN1, LOX, PLOD1, COL16A1, ITGB1, CALU, CDH2, SFRP4, FLNA, SLIT3, SAT1, PCOLCE2, CXCL12, ENO2, FSTL3, ITGB3, FMOD, CCN2, GAS1, COL5A2, NT5E, CDH6, GREM1, FGF2, FERMT2, INHBA, SPOCK1, PPIB, AREG, MAGEE1, ADAM12, VEGFA, PCOLCE, TGM2, CALD1, FZD8, PLOD3, OXTR, SERPINE1, MATN3, EDIL3, COPA, ELN, GEM, FOXC2, JUN, MYLK, LAMA1, SDC1, RGS4, LAMA3, ID2, WNT5A, NNMT, FAP, FN1, COL6A3, PFN2, LGALS1, SFRP1, THY1, RHOB, VEGFC, FBN2, TNFAIP3, ABI3BP, CADM1, LAMC1, SLC6A8, DPYSL3, PRSS2, SGCG, P3H1, ECM1, GPX7, ITGA5, PTHLH, THBS1, DKK1, FAS, COL4A1, SNTB1, MEST, ACTA2, CXCL1, PDLIM4, TGFBR3, IGFBP2, CAPG, PTX3, GJA1, SGCD

Column: 13046_2019_1370_MOESM1_ESM.xlsx-Sheet1-GO_0072089
Genes (60): NEUROD4, NUMB, OSR1, RACGAP1, SART3, RAB10, FRS2, DAGLA, ARTN, WNT3A, EML1, FGF13, WNT5A, CTNNB1, WNT10B, ZNRF3, NUMBL, ASPM, CD34, KCNA1, WNT7B, ABCB1, ETV6, RUNX1, SFRP2, TRIM71, FGFR2, BMP4, LEF1, MSX1, RNF43, FGFR1, ARIH2, DOCK7, BMP7, HHIP, GPC3, HAND2, SOX5, WNT1, NKAP, PLXNB2, STAT1, SIX2, CTC1, WNT2B, PAFAH1B1, TEAD3, DCT, BMP2, SHH, MECOM, ID4, FZD9, NDE1, ASCL1, FGF4, DAGLB, FGF7, NES

Column: 13046_2019_1370_MOESM1_ESM.xlsx-Sheet1-GO_0060828
Genes (235): BAMBI, PSMD2, KLHL12, GLI3, SOSTDC1, TBX18, WNT11, MKS1, HDAC1, NOTCH1, PSMB9, DVL1, AMER1, TLE2, AMER3, LZTS2, RSPO3, IGFBP1, XIAP, SULF2, LEF1, PSMA2, CCAR2, TNKS2, PSMD13, DLX5, APOE, PSMC3, SOX9, LGR4, LGR6, UBC, CTNND2, BMAL1, LIMD1, NPHP3, LGR5, SFRP5, PSMA7, ILK, PSMA8, RSPO2, TMEM64, RGS19, PSME3, ZNF703, PSMB2, NKD2, PRICKLE1, LRP5, PSMA6, CTDNEP1, PRKN, AMER2, MESP1, IGFBP2, PSMD9, PSMA3, TCF7L2, TRPM4, TNKS, SMAD3, KREMEN1, SFRP1, WNT2B, WNT4, PSMD10, WLS, DKK3, PSME1, PSMB5, CAPRIN2, GREM1, PSMC2, CAV1, SCYL2, LRRK1, COL1A1, PSMD11, FZD5, DAB2IP, MLLT3, SMURF2, CSNK1E, JUP, TLE5, FGF9, FOXO3, ZNRF3, PSME4, RAPGEF1, PSMC1, CUL3, GPC3, PPP2R3A, CSNK1D, FZD6, CYLD, GSK3B, RGS20, STK4, PSMD8, DDIT3, LATS1, INVS, SOX2, NLE1, IFT20, UBB, CTNND1, CDH2, DAB2, PSMB4, PSMB7, PTPRO, PSMC6, APC, MCC, IGFBP4, BICC1, ISL1, SDHAF2, MAD2L2, SNAI2, PSMF1, WNT2, SRC, DRAXIN, USP34, ROR2, RNF146, PSMB6, TMEM88, STK3, CTHRC1, VPS35, ANKRD6, DVL3, DACT3, DKK1, PSMD12, FOXO1, FGFR2, PSMA5, EGR1, BTRC, POU5F1, AXIN1, WNT10B, SFRP2, EMD, UBA52, SOX4, PFDN5, FZD1, PSMD6, SOST, MAPK14, HECW1, SIAH2, PSMB11, RNF220, CDK14, LRP6, PSMC5, NPHP4, RSPO1, AXIN2, IGFBP6, DIXDC1, GLI1, PSMB10, DVL2, DKK4, G3BP1, SFRP4, RBPJ, BMP2, CCNY, WNT5A, GPRC5B, FOLR1, PSMD1, PSMD5, NRARP, TMEM131L, APC2, KREMEN2, NKX2-5, PSMB3, YAP1, PSMB8, FRZB, PSMA4, WNT3A, DAPK3, LRRK2, WWTR1, SOX7, ZBED3, PSMC4, EDA, FGF10, PSMD4, DACT1, PSMD3, CSNK1A1, WNT1, PPP1CA, NKD1, GSK3A, PIN1, PSMB1, PSMD7, ASPM, PSMD14, CHD8, SHH, WNT7A, NOG, PSMA1, RPS27A, ANKRD10, RBX1, PSME2, DKK2, LRP4, SOX17, SOX10, NFKB1, WNT5B, FUZ, UBR5, TMEM198, LATS2

Column: 13046_2019_1370_MOESM1_ESM.xlsx-Sheet1-GO_0007158
Genes (16): NRXN1, CEL, RET, CDK5R1, ASTN1, NLGN1, NINJ2, CNTN4, NRXN2, NLGN4X, NLGN3, NLGN2, NCAM2, NLGN4Y, NRXN3, TNR

Column: 13046_2019_1370_MOESM1_ESM.xlsx-Sheet1-GO_2000047
Genes (11): DENND6A, MAD2L2, EPCAM, FOXA2, RGCC, PLG, FOXA1, WNT3A, SERPINF2, WNT5A, FLOT1

Column: 13046_2019_1370_MOESM1_ESM.xlsx-Sheet1-GO_0060231
Genes (15): BASP1, PAX8, TCF15, CITED1, FZD7, SMO, SALL1, GDNF, GATA3, PAX2, GREM1, SIX2, WT1, BMP4, WNT4

Column: 13046_2019_1370_MOESM1_ESM.xlsx-Sheet1-GO_2000036
Genes (17): SAV1, NODAL, PAX8, YAP1, CNOT1, SMO, PAX2, HNF1B, CNOT3, KDM3A, ELAVL1, KDM2B, HMGA2, BMP7, CNOT2, ZNF706, TAL1

Column: 13046_2019_1370_MOESM1_ESM.xlsx-Sheet1-GO_0097150
Genes (19): SS18, JAG1, PRRX1, FOXO1, ASPM, NOTCH1, PROX1, MMP24, HOOK3, SOX2, HES5, IGF2BP1, FOXO3, HES1, PCM1, POFUT3, CDH2, SRRT, DLL1

Column: 13046_2019_1370_MOESM9_ESM.xlsx-Sheet1-Candidate_genes_predicted_by_all_methods
Caption: and identified common candidate genes they predicted (detailed gene information is in Additional file **9**)  Table S5. Candidate genes predicted by TargetScan, miRDB, and PITA. (XLSX 38 kb)
Genes (243): CNP, STRN, ACTR1A, HPCAL4, NRG1, DLEC1, GATA6, PRKAA2, KPNA3, CYB561D1, DNMT3A, IPO11, RPL15, E2F7, CDK6, ANKRD12, RYBP, ZBTB43, SESN3, KCNK3, NUP50, TBKBP1, CCDC71L, CCNJ, WNT9B, TMEM168, FLT1, TSC1, ZNF24, NCOR2, SCRT1, WBP1L, GABRB2, PEX19, ERP29, GPR3, RPRD1A, ANK3, RPS9, NR6A1, KLC2, BEST1, PXMP4, KLHL18, EYA1, ASXL3, METTL16, CNTFR, PREX1, IPO8, PLXNA4, SLIT2, STARD3, SP7, UBR7, IGLON5, VASH1, SOX12, SOHLH1, CLCF1, SLC9A7, MMADHC, UBE2K, KCNMB4, BDNF, AGO3, RBFOX2, WASF2, EIF1AD, WBP11, SUSD6, CNTN2, IGF2R, NOVA2, LOXL2, TAX1BP3, HTT, RASL10B, NFIB, FKBP4, TAOK1, DLGAP2, KCNC3, FBXO42, SDC1, CSRNP3, FBRSL1, GCLM, CRK, BICD2, PTBP2, LRRFIP1, MAP3K2, PKD1, LGALSL, MAGED2, NAGS, ANKRD52, BLZF1, MBTPS2, RIMS3, KPNA5, MAPKBP1, SMNDC1, LHFPL4, SMARCC1, NDST1, FAM53C, MLLT6, PDCL, KCTD16, GATAD2A, BCL2L11, CCDC177, PDE7A, CNOT2, ZNF236, BAMBI, EPHA8, NR4A3, PCDH19, PTPRF, RAB35, ELAVL4, TRIM66, ST6GALNAC6, LMBR1L, KLF7, DOCK3, SLC7A2, TRA2B, DENND4B, GRAMD1B, IKZF4, RORB, ZBTB7A, RNF180, SAMD14, GPC4, ATCAY, CCNK, PTPN4, NSD1, SETD9, GPCPD1, RNF44, HOXA3, DSTN, AP5M1, TBX5, LRMDA, AOC3, XYLT1, GFPT1, NRAS, FIMP1, BYSL, PCDH1, SMIM14, GRIN2A, FIZ1, ANGEL1, HOOK3, MINDY2, NR2C2, TNFSF8, ITPRIP, SPTBN4, TMEM132B, BNIP2, FTO, LAMTOR1, JADE2, XRN1, MICAL2, CPNE2, WAPL, HSPA12A, MLEC, ANXA7, VANGL2, TMEM167B, CREB1, SYNGAP1, CRLF3, RGP1, NIPBL, PPP1R11, SMG1, SCARB2, POU2F2, SLC43A2, GDF11, NRF1, SAMD4B, ERGIC2, KIAA0930, RHOBTB2, HCN1, PRKCA, KCNJ11, BCL2L2, TULP4, SMPD3, TOGARAM2, KIAA1549, RRAGC, ZNF280C, FAM76A, IL16, TOX, GEMIN8, ACVRL1, WEE1, RUNX1T1, MTF1, EFNA5, ATP8A2, ARMC8, FMNL3, SART1, LIX1L, ISG20L2, WIPF2, ARIH2, RCAN2, NSD3, THUMPD1, FBXO28, SPTY2D1, KLF11, NECTIN1, PGM2L1, LUC7L, FZD7, ITGB8, NOL6, GRIN3A, NT5DC1, SLC41A2, ZDHHC9, EIF5A2, CYP7B1

Column: 13046_2019_1370_MOESM9_ESM.xlsx-Sheet1-Unnamed_1
Caption: and identified common candidate genes they predicted (detailed gene information is in Additional file **9**)  Table S5. Candidate genes predicted by TargetScan, miRDB, and PITA. (XLSX 38 kb)
Genes (219): ANXA8L1, CDCP1, MUC22, ZMAT3, EVC, PLXNA4, RAB25, BMF, MEGF8, MTF1, PHF23, ZNF608, HTATIP2, SLC1A4, RASSF1, RMP64, ZDHHC9, SHANK3, ADAMTSL3, UBN2, ALX3, AREL1, RCHY1, BAP1, CEP170, PCDH17, P2RX1, COPS7B, CXXC4, GPR108, PPIP5K1, STARD3, GLCCI1, PDCL, UBE2I, DCX, GPR65, ADGRG2, KCNK5, DGKK, UBTD1, GATA3, SNCA, TP53RK, PYCR3, OMA1, NR2C2AP, CCM2L, SNX8, ACKR2, ZNRF3, EPB41, TTLL12, CSDE1, TP53INP1, SPCS3, CD96, SLC35A5, GSG1L, MRTFA, MECOM, FREM2, GOLGA3, GPC4, ORC4, ACTR8, ASXL1, PRKCA, DNAJC27, MAP1B, MRAS, OLFML2A, SCN4B, TENT4B, CTDSPL, TMEM38A, GPR176, IKZF5, KLHL21, PTPN1, CANX, CD86, CNOT4, TNS1, HTR7, CARS2, MOBP, CHD6, SPRY4, HTR5A, SDHC, SLC10A7, AKT3, GID8, PTPN7, ARIH2, COA5, DMRT2, GMIP, FAM120C, CD83, CELF1, SEZ6L, SORT1, UBE2G1, PAGR1, PSMD14, LCORL, CGNL1, COPS4, KNL1, IL16, PIK3R3, MMP24, ST6GALNAC6, RASL10B, IL6ST, NLE1, PRKAR2A, CCNT1, PRPF40B, FJX1, PTPN5, ZMYND11, CTNNBIP1, SMPD3, LHX6, NATD1, GRM3, HAPLN4, MAPRE2, KALRN, USP9X, SGCB, ARB2A, ATP8B3, CDK16, TAX1BP1, LANCL1, WDR5, ARNT2, DUSP3, PGM2L1, TSC1, SPTBN2, AADACL3, CHD5, ARNT, KCNG4, GPR107, PRSS35, IGFBPL1, BORA, CNOT2, MPPED1, ZFP14, CDIP1, SFTPC, TAB1, KCNK2, TANGO2, SERINC2, INSYN2A, SCN5A, STC1, POLR3E, CHD3, BACH2, RAB1B, GNG7, NCSTN, SYNRG, FEZ1, CDC42SE1, PLEKHN1, FZD7, ZHX3, WDR26, TMEM123, SLC2A13, SCAMP4, IQCE, USP2, SLC35E1, SPARC, SLC29A4, TRAK1, HENMT1, TMEM121B, FXR2, LINGO2, SEMA5A, BCR, ENTPD1, LRRC8A, LAMC3, PTPRK, B4GALT1, GCSAM, DNAJC5G, MYT1L, TPCN1, C3orf18, SH2D3C, CADM2, CHMP5, PLA2G2F, DIAPH1, SCARB1, ZFYVE28, PGCKA1, HAS3, TP53, ELOVL6, NT5E, MMD, HPCAL4, NKTR, POFUT2

Column: 13046_2019_1370_MOESM9_ESM.xlsx-Sheet1-Unnamed_2
Caption: and identified common candidate genes they predicted (detailed gene information is in Additional file **9**)  Table S5. Candidate genes predicted by TargetScan, miRDB, and PITA. (XLSX 38 kb)
Genes (1378): SLC7A1, BCL2L1, MOBP, MICAL3, ARHGEF9, NEK5, PAN2, HSD11B1L, CX3CL1, HIP1, ZDHHC22, PLA2G5, ABCB8, UBTD1, LDLRAP1, ZFP3, SYN2, MRPL30, SEPSECS, PROM2, RAB36, IER2, FUT5, PLEKHH2, FIBCD1, CYB5D1, TRAF1, FZD9, SH3PXD2A, PSMD13, MED29, ALDH1A3, SNX22, PIM3, DVL1, NIPAL4, CLIP2, ARFGAP2, IL16, SDHC, CCDC174, AGPAT2, ZC3H12B, GCFC2, CRLF3, ACSM2A, MINDY2, SPATA19, A1BG, IL11, SMG1, SMAD3, CYP2W1, PLLP, TMEM123, VPS13B, AFAP1, RECQL5, CEACAM1, CASP9, DHX35, BTN2A2, ASB6, B4GALT2, IHO1, ITSN1, CHMP7, RND2, SCUBE3, PGAP1, SMIM7, PLA2G2F, ADAMTSL1, PRKACG, ABI3, MMP15, MMP25, RABL3, CHD2, GLTP, KLHL40, NSUN4, MCM10, CAPN11, TACSTD2, IL2RG, COX6B2, SCAMP4, PDCD11, DOK6, CD248, SLC2A4RG, POLDIP2, CNP, RIMS3, NF2, PKN2, ANLN, ACSBG2, PAGR1, UBE2I, PDPR, FRMD1, EIF5AL1, HAPLN4, LIF, PTPRT, CD1D, ZFP41, USP9X, SYNGR3, SYNPO, SCN5A, UBE3C, RASL10B, HRH1, PDE4C, ADAM11, PCSK7, RIPPLY1, PNMA3, SGCD, NCMAP, CLSTN2, PUS7L, HRNR, SNCA, TBC1D14, YPEL1, JRK, RTN4IP1, PPIP5K1, SLC35E1, EMID1, SFTPC, ZDHHC9, MTF1, DIPK1B, DMRTB1, SLC7A8, ABHD4, SS18L2, PDE4A, NALF2, AGTRAP, RASSF1, SH2D3A, CCDC78, MOB3B, EPHA8, KCTD15, LY6K, VSTM2L, SSR3, SLC1A4, KRTAP5-7, HES2, EPB41L1, SLC10A7, FXR2, LRRC8A, MTM1, CLN5, TFPI, CORO6, CHRNA4, HENMT1, HTR5A, CACNA1E, SLC14A1, TGM4, TTLL3, TPMT, CTNNBIP1, ASF1B, SPAG11B, ZNF324, NXF1, SH3BP2, MTR, PPIE, ARAP2, RGS6, GNB4, LPIN1, PHF23, AP2A2, PGAP3, DNAJC5G, PLEKHB2, SAMD12, JPH3, KLHL18, S100PBP, SARM1, CSGALNACT2, RETNLB, USP46, SLC25A18, MAP2K5, NECTIN2, RAB11FIP2, PRPF40B, BCL2, PTDSS2, LRG1, FSCN1, FBXO36, NOS1, CEP83, PTPRK, DBH, MDGA1, ITM2C, GAB3, RPP25, PSMD3, TMT1A, SNX1, LSS, FMNL3, DCP1A, SNX27, ARNT, BABAM1, GSG1L, PRXL2B, PSAPL1, KIF6, CEMP1, PKNOX1, TOB2, EHF, IL1RAPL1, SNX33, RHOA, MAPRE2, DHCR24, ALX3, FCRL1, DEPP1, SMG9, AAK1, FGF1, TAF8, SLC2A13, STARD3, SYT13, EDC4, NEK8, EPHB1, KALRN, IL1RAP, MNT, CENPN, ISCA2, CCR7, STK10, CLN8, TGFBR1, SMG6, PRKAR2A, CHD6, CTDSP1, SMURF1, GFUS, CRTAM, CLEC5A, CYP20A1, SLC16A2, DLC1, L3MBTL3, BATF2, TMEM74, FEM1A, ZC3H4, DCAF7, FAM219B, NCF4, RGMA, PAQR5, DENND2B, IGSF9B, POU2F2, ASXL1, LHX3, EXOC2, LURAP1, WDR5, ICAM1, ASAP3, CRTC3, LPIN2, SCARF1, KL, ZNF681, ST8SIA2, LPIN3, PICK1, INPPL1, SPATA13, UBL4B, CYP2B6, SDC4, SLC35F6, MECP2, KIAA0930, COPS4, SCN4B, CSDE1, RND1, SIPA1L3, MANBAL, MAML1, ZBTB8A, LRRC15, VPS26C, CD59, CPNE3, EN2, SEMA3G, ARIH2, NUTM2G, RNF169, TPM3, LTO1, TMEM87A, GHDC, RDH10, COPZ1, OTUD6B, SMO, ALPL, TKFC, CCDC8, CAPN15, ATRNL1, SLC6A6, RHOU, ZBTB47, IBA57, IP6K1, SELENON, PSMD9, RNF38, FBXL2, NDUFV3, LAPTM5, EPHA4, CALHM1, MAGEH1, NFKBIZ, TANC2, SLC23A3, PHF20, EEIG1, NUP50, PDPK1, KIF21B, ALDH4A1, FAM53B, SLC2A3, APLNR, ANKS6, CDC23, CACNG4, SFRP5, TRIM56, PCDHB16, TMEM44, ADAMTSL3, NUP62, ADAM19, PRPH, ARB2A, BCR, ADGRE2, CFD, PSD4, CMTM6, PRKAG1, UTP15, BLCAP, MKS1, SLC35C1, CNN1, ZNF43, NTN1, BAP1, TTC39C, SLC22A23, C1QTNF7, HS6ST1, IFFO1, PISD, C1QTNF6, TP53INP1, MPZL1, OGFOD2, ZNF254, FNDC5, YTHDF1, NHLH1, SHISA2, KAZALD1, GNAZ, CCM2L, PVR, CSMD1, CNOT6, FZD1, SLC17A5, MRPL19, AACS, SCD, POLR1A, ATOH8, SLC28A1, HUS1, SDC1, LBR, CYP4A11, SH2D3C, ST6GALNAC6, MROH6, MEGF9, LRRC58, COX19, SLC19A1, OLFML2A, DRAXIN, RBSN, SPN, ERC2, TRAF2, MAN2A2, P2RY11, LDLRAD2, PMPCB, MUC20, NFYA, USP7, TP53I11, PKD1, TCF7, CYBC1, NMT2, TMPRSS6, TBC1D20, MAPKAPK2, FTO, ZBTB4, UBOX5, FRMD8, ANO7, ATAD3C, PTGIR, GPR107, COL6A1, ABAT, GPR78, TDP1, LANCL1, EMX2, CTDNEP1, SRXN1, HAP1, STC2, JPH4, CCDC125, KLK5, SLC5A3, TRMT2A, SIX5, RAB43, PEX19, PXN, SESN2, VPS13D, TNPO2, FUT2, PLEKHN1, FBXO21, CAMKK1, CTSA, TIMM22, NAB2, AMOTL1, AREL1, GAS7, ZSCAN1, ADAMTS14, EIF4H, FLRT2, EXD2, CBARP, AGPAT4, ATG9B, EVA1B, RNF114, EFHC1, MCMBP, CKM, RAB1B, MGAT4A, WIPF3, SYTL3, YES1, AK2, TRPV6, MOCS3, MAP3K3, ZNF491, PDRG1, PHF12, TRIB3, SOX13, IL38, LOXL2, CLCC1, MTMR6, PKP3, BMF, NT5DC3, GCNT2, KIAA0319L, GCN1, TTC9, INF2, CCN5, PRRC2B, ATP7B, PSMF1, ENTPD1, AGPAT3, POFUT2, WASF2, SOHLH1, PTPN7, GATAD2B, RHBDF2, ATP1B4, MLXIPL, ANKRD44, THBD, KIRREL1, DGCR2, NUB1, CRTC1, GPER1, ARK2C, RAB25, KLHDC8B, RRAS2, TMEM109, RNASE13, XRCC3, POMT2, AMER3, SUN1, RBM4, TP53RK, UNC45B, PML, EIF2A, CNOT2, TRAPPC8, ZNF562, FOXP1, MMP24, PXMP4, ILRUN, CD83, PAIP2B, NUDCD3, BCKDK, TMEM121B, ZSCAN25, LSMEM2, CDIP1, TNS1, TUB, LRRC32, MRTFA, SPARC, SLC35A5, ANO6, MECOM, LPCAT1, PRPF19, SERTAD1, GCSAM, RNF207, NR2C2, SMCR8, NXT2, RER1, MKI67, ITGAX, DOC2A, KHDC4, NCDN, OTUD3, CYTH4, GLIS2, GORASP1, NAPB, TH, RAB11FIP1, KCTD7, TRIM25, VPS33A, SMPD3, DCLK3, NPTX2, XPO5, TTBK1, LDB3, ACBD7, PLD2, PTAR1, DNAJC27, ADGRG3, KLHL21, PAX5, SAMD4B, CACNB3, SUFU, CD86, TFR2, TJAP1, SHB, FBXL16, IRF5, TP53, ST7L, DPYSL2, CPN2, WDR26, CLDN19, NANOS1, DIAPH1, USP2, PNMA5, GOLGA3, MDFI, ZNF449, MANEAL, VEGFA, KRTAP5-4, CDCA4, LHX6, AIFM2, TLCD3B, MAP4, SLC25A25, LDLRAD4, TMEM132B, GALE, SPRY4, NKTR, RAB4B, PGM2L1, CRACR2B, NCLN, MOB3A, FOSL2, PIK3R3, F2RL3, CTDSPL, PLEKHA2, PTGS1, FADS6, ZNRF3, PAQR7, CALN1, ODF2, BACH2, EPHB3, PDE11A, YAP1, ADCY9, STAT2, MVB12B, SERAC1, CD84, LRRC27, SPIRE2, UBASH3B, CCDC9B, NSL1, SEMA4A, CYGB, RUNX2, FNTB, TMEM139, GMIP, A2ML1, BOK, CYP11B2, IPO9, C1orf116, HS1BP3, CNTFR, FCHSD1, NLE1, ITPRIP, G6PC2, CISH, ADAMTS1, MPL, SLC17A8, NECAP2, CDK16, MOCS1, TCIM, NUSAP1, PAICS, LY6E, RPL15, BFAR, ZNF264, BET1L, MPP2, CLDN23, TRIM74, RBFOX2, CRB2, PLCD3, TBXT, PTPN5, SLC38A12, ABCA1, IGF2, APBA3, PITPNA, DPH1, PCDH1, ACSL6, ZFTRAF1, NNAT, ACVRL1, CNR2, IL13, PRDM16, FGFBP3, SLITRK2, FEZ1, BLOC1S2, BCL9L, RAB39B, DND1, NT5E, CYP4F22, FOXJ1, PLXNA3, GPR155, PMEPA1, OMA1, DBNDD1, FAM234A, ORC4, CRX, KCNK2, TMEM245, SLC66A2, NCAM1, F2RL2, PRELP, PYCR3, MEGF8, GPRC6A, PLEKHM2, ZZEF1, MAPK4, CHD5, CRABP2, DAZAP1, RGS5, TTLL12, NACC1, SLC25A22, CLMP, KCNE4, GJC1, CACNA2D4, CRTAC1, SAMD11, CTNS, SLC1A2, ATP6V0D2, DHRS9, LRRC73, ELOVL5, ANKRD52, AP3S2, ADIPOQ, COL26A1, SNX20, PALM, MYO1D, RAB11FIP5, NR2C2AP, ASB16, MYOM3, SLCO3A1, IGF2R, CA7, DHX34, KDELR1, GSG1, DCAF4L1, ERG, FAM120C, HAS3, PTPN1, MMD, LRRC51, RAP1GAP2, ARHGEF18, WNT5B, LYVE1, C3orf52, ELL, TRIM11, WIPF2, WDR45B, PJA2, PODXL, FDX1, LINGO2, EXOC8, TANGO2, C1QTNF3, ALAD, DUSP19, EFNB2, CCND1, GCAT, ACAP2, NPTXR, MTHFR, SORT1, FZD7, BAIAP2, NKX2-8, NFIX, MMP8, PLXDC1, CBFB, RASSF6, ARHGAP44, THSD4, SEC31B, TEF, PPM1L, TULP4, ZMYND11, LDLRAD3, RFLNA, RTP1, VNN1, LZTS1, UBE2G1, SYT12, SHANK3, LZTS2, RXRA, KANK3, AHRR, MAML3, FAM163A, CALHM5, POGLUT3, ELFN2, N4BP3, BTBD7, HMCES, PACS1, PHB1, TIMM10B, QSOX1, ATCAY, PRADC1, PDK1, DLG4, MACROD2, DAPK1, MET, MTMR4, SAV1, HSD3B7, ESS2, TMEM184C, TULP1, FBN1, R3HDM4, ACTL10, TRPM4, SAA4, GRB10, ADCY1, ORC1, HPCAL4, ZBTB7A, CDK18, ZBTB33, CGNL1, ITPKB, MRPL43, GAB4, LANCL3, ATP11A, CEP44, RTL9, DUS2, SRP68, PCDH17, CNGA3, SIGLEC11, ELOVL6, SERP1, POM121, C6orf89, VAMP3, UBE4B, C3orf18, LCN6, MRPL4, ZDHHC18, DFFB, HPN, POLR3E, RAD1, APAF1, HUNK, CTF1, WBP2, MAPKAPK3, TRMT5, CMPK1, RAC3, ZMAT3, GUCD1, CANX, IPPK, NPSR1, GAL3ST3, SPSB4, ADGRG2, DNAJB5, DSTN, ACTR8, SURF6, PNKD, CACNA1I, S100A7A, OAS3, CLASP1, MGAT3, ASIC4, FZD4, LATS2, MPPED1, CDC42EP2, MYO10, ERGIC1, FOXL2, PCDH10, MFRP, TM4SF20, UGGT1, BICDL1, CLDN2, ATXN2L, BLOC1S4, TNFRSF9, SLC25A38, RTL8B, SLC2A8, MEAF6, PLEKHA1, MTHFD2, PRIMA1, CYB561, SLAMF8, DNAAF9, METTL16, NEURL1, MDM4, NCSTN, DAAM2, KCNAB2, DCAF17, DHX33, GIMAP6, FLT4, ZNF280B, VPS9D1, KIAA1328, BACE2, TIMM50, DUSP3, ANXA8, GMEB2, KSR2, CFAP74, SERINC2, TREML2, SUMF2, RFX2, FARP2, GOSR1, ZSCAN32, KCNK5, MBP, GALNT17, ZFAT, RAB35, EFNA5, IL6R, ZNF527, CDC42SE1, GPC4, OBSCN, TEX261, P2RX1, CHL1, TBX10, UNC13A, H6PD, OTUD5, RANBP3, HNF4A, TMEM250, PDLIM2, ARNT2, WFS1, CYP11B1, KAT2B, TBC1D13, AP2B1, NANOS2, NFX1, HTR4, ZBTB24, KCNK15, CACNA1C, ZNF366, GART, CHFR, CTDSP2, EXOSC6, MYO15A, BDH1, UNC93B1, DMRT2, ZFYVE27, NECAB3, FANCC, CDCP1, SCAF11, DDX54, FGF3, HEMK2, HSPA12B, PAQR8, G6PC1, RNF144A, PLXNA2, LAD1, BRPF3, CLEC16A, EVC, KCNK1, NRF1, CSMD2, PGCKA1, SMG5, TANGO6, HTR7, P3H1, SH3PXD2B, FJX1, STX17, S1PR3, ZNF592, MICALL1, CTSB, HMGN2, UNC80, SLC1A7, GLCCI1, NUDT16, TINAGL1, TNNI1, DNAJB6, RANGAP1, RRAGC, DTX3L, SRSF3, DNAJB12, MOSPD3, LIMD2, KCNMA1, TMEM53, CDH5, PDCL, SH3TC2, PRDM4, MSN, TAFA5, KDM1B, STS, KRT35, CSRP1, SP7, JADE2, COPS7B, BTN1A1, ACTR1B, HYDIN, KRT75, CSNK1G1, C1QTNF1, OLIG2, MPP7, PALM2AKAP2, GON4L, PRR15L, LRRC55, CORO1A, MED14, CNOT4, BRMS1, NFE2L1, H3-3B, MYT1L, TCP1, CHD3, LAMTOR1, ACADSB, STRIP1, PIGU, THRB, SLC11A1, PDP1, PTGDR2, VPS25, PLA2G4B, HIF3A, CEP170, GRM3, CHTF8, DAGLA, TBL1X, SBF2, GNG7, EDA, STK40, RASGRP1, TNS3, CHRND, ULK1, CD226, SOX12, GBP4, FKBP5, ZNF618, MFNG, CDK6, RCHY1, OSBP2, LRCH1, KIAA1755, ELMOD3, BACE1, LYRM2, PLXNA4, CAMK1D, DIAPH2, LYLDT1, CR1, EXOC5, PPP1R1B, MAP1A, ZBTB45, F7, ADPRS, ABR, ANKRD45, AGO1, SCN2B, MAP1B, LRRC2, PDIA4, COQ7, NUDT15, PRKCA, SEC14L5, RTL8C, B4GALT1, TBC1D22B, SLC29A4, CFLAR, ZNF608, SLC6A17, FUT1, SHROOM4, TFCP2L1, AADACL3, ST8SIA4, SMIM12, STC1, TNFAIP2, STK4, PRRT2, RHOV, CD96, PLEKHM1, KLF13, TMEM38A, B3GALT6, PLA2G2D, P3H4, GID8, EDEM1, WWC3, BRD4, ICOSLG, TTC33, CNNM4, RPS6KA1, CDH1, PPP1R12B, SOWAHA, SCARB1, OTUB1, RFPL3, RBM33, TK1, PRKD3, MRPS12, MYEOV, GAMT, PER3, SGSM3, HIP1R, ITFG2, BICRA, CACNB4, HTATIP2, DOHH, GATA3, ADD2, CORO2B, ZHX3, MAP1LC3C, FFAR3, SFMBT2, LYNX1, KNL1, GPAM, MALL, GPT2, SLC23A2, COPZ2, LAMC3, CTDP1, PPIL2, BCL2L14, SBK1, RHBDL3, SAP30BP, ANKRD6, TAX1BP1, TAB1, CCL22, PPFIBP1, MESD, PSMD8, BTBD9, ZNF320, TBX21, STAT3, SAPCD2, GPC1, IQCE, VANGL2, MSI1, ABL2, SEMA5A, SGCB, RMP64, RAB11FIP4, CARD8, RNF44, TRIM38, GPR108, SPTB, PRSS35, MRAS, SPTBN2, NAV3, IKZF4, RHPN1, ZBTB40, SECTM1, ICA1L, MORN4, ZIC4, LUC7L, PSD3, TENT4B, XYLT2, TRMT61A, UNKL, NMT1, CDR2L, ABHD14A, NSD2, FADS1, ADISSP, FOXK2, PITX3, FZR1, RAPGEF1, CNNM2, DAB2IP, TSC1, ZNF512B, MEAK7, GUCY2D, RTL6, PLPPR2, RSPO4, RFX1, FREM2, PURB, GOLPH3L, KIF2C, DBNDD2, ATP8B3, ZFAND5, ANK1, TEAD1, ZNF783, DCX, MUC16, ITGA2, MEX3A, TMEM222, EPB41, PCBD2, TRIM73, RGS16, VAMP1, FAIM2, MAT1A, MAGIX, SORD, MOV10L1, GRK3, SLC26A2, SUN2, BEND3, APOL6, CCDC120, MYCT1, MGRN1, REEP2, BMP8B, PRMT2, DHX32, CCSER2, REXO1, GPR4, GALNT10

Column: 13046_2019_1370_MOESM6_ESM.xlsx-Sheet1-List_of_top_200_differently_up-regulated_genes_in_miR-504_low-expression_tumors
Caption: upregulated in miR-504 low-expression tumors (Fig. 1g; detailed gene information is in Additional file **6**)  Table S4. List of top 200 significant differentially upregulated genes in miR-504 low-expression tumors. (XLSX 14 kb)
Genes (195): SRPX2, PLP2, KLF6, PYGL, BHLHE40, TRIP10, LOX, PRDX6, SLC2A10, CARMIL1, EMILIN1, ACTN1, ARHGAP29, TM9SF1, PDPN, LGALS3, OSBPL3, LAMC1, TMEM248, PHLDA3, RAB13, IL1RAP, XKR8, FLNA, MCUB, TNFRSF1A, MICALL2, ITGA5, TUBA1C, CPQ, ASL, SLC27A3, FNDC3B, NNMT, PDGFA, LMNA, TNFAIP6, PPIC, MYO1E, LAMA2, DUSP6, PLEKHA4, EFNB2, EMP1, PLA2G5, FZD7, TIMP1, DUSP4, FZD5, ANXA1, PLOD1, ADM, ANG, TGFB1I1, NPEPL1, DPYD, ANXA5, DNAJB1, AEBP1, CD58, PLAUR, CAST, SYDE1, SERPINH1, ILK, GRB10, AHNAK2, CALU, CDH6, PLAU, LGALS1, TMBIM1, TGFBI, KANK2, HEXB, COL5A2, CA12, COL6A1, TAGLN2, CTSA, RUBCNL, TNFRSF12A, SLC25A24, DDB2, HRH1, STEAP3, KHNYN, LDHA, OSBPL10, TWSG1, SPRY4, COLGALT1, STK17A, GUSB, MEOX2, EMP3, S100A13, DPY19L1, KCTD14, PLXNB2, DCTD, TMEM51, PIGT, IER5, DLC1, SPRY2, SLC67A1, CAPG, PLS3, BCL3, CHSY1, TRIP4, EVA1B, NAMPT, ABCC3, CD63, ANXA2, KDELR3, SHC1, LAMB2, MRC2, ARSJ, LOXL1, CLIC1, DPP4, LZTS1, ZYX, PMEPA1, DYNLT3, ADAM12, TMED9, MDK, RHOC, RAB20, PLOD3, BAX, SPRY1, PTPN14, RPN2, VAV3, PLIN3, MMP14, ACTN4, SRPX, ICAM3, PDIA4, CAVIN1, IFITM3, PCSK5, RNASE4, CDKN1A, FZD1, RPS27L, GDF15, PDIA3, PIPOX, TUBB6, PTX3, PCOLCE, MSN, TAGLN, IGFBP2, EFEMP2, IQGAP1, SERPINB6, RBMS1, FSTL1, ARAP3, TRIP6, CHMP2A, TCIRG1, POSTN, GSTK1, CLEC5A, SEC61G, LIF, EPHB4, EHD2, MYD88, UPP1, ELOVL2, FBXO17, CD151, NIBAN1, ITGA7, SLC2A4RG, CHI3L1, NRP1, RRBP1, TSPAN4, PLOD2, SLC43A3, MAP3K6, HSPB1, S100A10

Column: 13046_2019_1370_MOESM4_ESM.xlsx-Negtive-Table_S3_List_of_miR-504_negtively_related_genes
Caption: and radioresistance and chemoresistance as compared with PN tumors. To reveal the relationship between miR-50**4**  Table S3. miR-504–related genes. (XLSX 17 kb)
Genes (193): VEGFA, ASL, GDF15, HRH1, OSMR, COL1A2, BCL3, DNAJB1, CSNK1D, PLSCR1, LMNA, TAGLN2, SEC61G, COL5A2, SLC67A1, ACTN1, S100A4, TNFRSF1A, DPP4, S100A13, KDELR1, RBP1, TAGLN, PLAT, PLA2G5, IER5, FZD7, CD151, TWSG1, TMED9, PDPN, SLC2A10, PLOD2, NNMT, COL6A1, SERPINB6, UBL4A, EVA1B, ARAP3, TMEM51, MYD88, PIPOX, KLF10, SYDE1, SHOX2, CHMP2A, EPHB4, SLC43A3, CHI3L1, CAVIN1, AHNAK2, DDB2, CDH6, PPIC, CEP112, RRM2, SLC25A24, GSTK1, CAPG, RRBP1, PLS3, ANG, SHC1, TRIP4, ANXA5, PLP2, KCNE4, LAMC1, DRAM1, MEOX2, ADM, AEBP1, TAX1BP3, NAMPT, EFEMP2, KHNYN, SERPINH1, CLEC5A, LGALS3, PTX3, BHLHE40, SPRY1, SLC27A3, PCOLCE, XKR8, IGFBP2, ERBB2, KCTD14, TGIF1, PDIA4, SPRY2, BCAP31, ZYX, HES1, CDKN1A, SRPX2, CAST, PIGT, DUSP6, CD58, OSBPL10, VAV3, SMYD2, TSPAN4, CD63, ITGA5, TNFRSF12A, DYNLT3, POSTN, GUSB, IL1RAP, HEXB, CYP27A1, TRIAP1, ARL4A, MANF, CPQ, MCUB, TIMP1, EFNB2, PLAU, FBXO17, SPRY4, BAX, DPYD, PPCS, RNASE4, PPIB, TM9SF1, EHD2, TRIP6, PCSK5, ADAM12, CA12, ANXA1, DERL2, PDGFA, DCTD, MYDGF, DPY19L1, G0S2, NSUN5, LOXL1, SLC2A4RG, TGFBI, TBL2, PLOD3, EMP3, STBD1, TMBIM1, MSN, HSPA5, TUBA1C, CSRP1, P4HB, LGALS1, ICAM3, DUSP4, FABP5, LDHA, TMEM248, SLC35G2, CLIC1, PDIA3, MDK, PHLDA3, PLAUR, PYGL, ABCC3, SMS, ANXA2, TMEM158, ARSJ, CALD1, HSPB1, STEAP3, KANK2, CALU, PLEKHA4, MAFF, ELOVL2, KDELR2, PLOD1, MRC2, IQGAP1, C1RL, RBMS1, HSP90B1, TNFAIP6, PTPN14, TUBB6, FSTL1, FNDC3B

Column: 13046_2019_1370_MOESM4_ESM.xlsx-Positive-List_of_top_200_miR-504_positively_related_genes
Caption: and radioresistance and chemoresistance as compared with PN tumors. To reveal the relationship between miR-50**4**  Table S3. miR-504–related genes. (XLSX 17 kb)
Genes (193): DNM3, ATP6V1G2, NKAIN1, NSG2, GABBR2, CBLN1, SSTR2, NECAB2, KIF21B, KLRC3, GLUD1, KCNK1, RALYL, PCSK6, GADD45G, USH1C, CAMTA1, RELN, BASP1, CUEDC2, SLITRK5, ABI1, NAP1L2, RIMS3, SEC61A2, VAMP1, GRM1, PPP1R16B, FGF12, CSDC2, CDH9, CYP2E1, FUT9, ZNF248, SNAP91, RIMS2, SUSD5, RPRM, RBFOX1, SATB1, NMNAT2, GABRA3, SYN2, SORCS3, SPTBN2, HECW1, TMEM35A, MXI1, C14orf132, RAB6B, ALCAM, DOCK3, CELF3, SHANK2, RAPGEF2, CHD5, FA2H, MYOT, PTBP2, NRXN1, ARHGDIG, CXXC4, INA, DHRS9, ARL3, HPSE2, PLCB1, CAMKV, THNSL1, GAL3ST1, PEX5L, BCAS1, UQCRB, MAPK8IP3, ANKRD26, CDH18, SCN2A, DLGAP2, MSRB2, MGAT4C, DLG2, CABP1, EHD3, EPHB1, WASF1, ANKS1B, ACRV1, IL1RAPL1, DNAJC12, PPP1R1A, KCNK12, LUZP2, WDR37, TSPOAP1, SEC31B, PDE2A, SH3GL3, ADCY2, PPP2R3A, ASB13, AJAP1, ATRNL1, FERMT1, PAK3, HTR2A, PAIP2B, LRRC1, CUX2, DAAM2, PCBP3, MAPK10, ZNF804A, RYR1, SLCO5A1, ZIC3, CNTNAP2, CA10, NR0B1, PLCL1, ADARB2, BSN, RASL10A, AKAP6, SMAD9, SCN3B, PRKCB, PAK5, FAAH, SYN3, SH3GL2, RYR2, SLC8A2, ELAVL2, DGKI, KCNB1, DUSP26, KCNAB1, CAMK1D, GDAP1L1, NOL4, MCF2, GFRA2, TCEAL2, DYNC1I1, ANO3, RAB33A, PTPRT, JPH3, BTBD8, ASCC1, GPR85, MAGEH1, TSHR, CDHR1, ATP1A3, CRTAC1, KHDRBS2, RASL11B, LDB1, FLRT1, PSD, MYCL, SLCO1A2, FGF9, BMP2, SYT13, ABHD6, C1QL1, WAC, CACNG2, CDK5R1, FGF13, OPCML, SOX10, RANBP17, RAPGEFL1, GNAO1, VIPR2, MAGEL2, ERC2, GABBR1, AAK1, HPCAL4, SMPD3, DLL3, MTSS1, PCSK2, RUNDC3A, TOX3, UGT8, LPAR4, CLASP2, LRRTM4
